Paper: PMC11208903
Gene lists read by software from the paper's tables and supplementary files (Rummagene). Names were converted to human gene symbols, whatever the organism studied; row order is not kept.

Column: cbm-21-473.nxml-Table_1-Gene
Genes (5): BRAF EGFR ERBB2 FGFR2 RET
